Source: Rummagene, which extracts columns of genes from supplementary tables. Genes are given as human symbols even where the study used another organism, and not in the table's order.

Genes (6): EGFR, GAPDH, MMP9, MUC5AC, TIMP1, TSLP
Column: oncotarget-08-46312.nxml--Primer
Caption: Kit (Applied Biosystems, Inc., CA, USA). The reaction conditions were 16°C for 30 mins, **4**  Primer sequences for qRT-PCRmiR-145U6EGFRMUC5ACTSLPMMP-9TIMP-1GAPDH

Paper: PMC5542269
